Paper: PMC10258956
Source: Rummagene, which extracts columns of genes from supplementary tables. Genes are given as human symbols even where the study used another organism, and not in the table's order.

Column: 12890_2023_2490_MOESM1_ESM.xls-S1-Table_S1_The_list_of_cuproptosis-related_genes
Caption: The workflow of this study is illustrated in Fig. **1**  Additional file 1: Table S1. The list of cuproptosis-related genes. Table S2. The correlation between cuproptosis-related genes and OS in LUSC patients. Table S3. The list of 1233 DEGs. Table S4. Risk Score of train group. Table S5. Risk Score of test group. Table S6. Genes identified by Cox regression. Table S7. The relationship between the CRG score and the number of immune cells
Genes (19): ATP7A, ATP7B, CDKN2A, DBT, DLAT, DLD, DLST, FDX1, GCSH, GLS, LIAS, LIPT1, LIPT2, MTF1, NFE2L2, NLRP3, PDHA1, PDHB, SLC31A1

Column: 12890_2023_2490_MOESM1_ESM.xls-S2-Table_S2_The_correlation_between_cuproptosis-related_genes_and_OS_in_LUSC_patients
Genes (17): ATP7A, ATP7B, CDKN2A, DBT, DLAT, DLD, DLST, FDX1, GLS, LIAS, LIPT1, MTF1, NFE2L2, NLRP3, PDHA1, PDHB, SLC31A1

Column: 12890_2023_2490_MOESM1_ESM.xls-S3-Table_S3_The_list_of_1233_DEGs
Genes (1213): A2M, ABCA3, ABCC5, ABI3, ABI3BP, ABLIM3, ACE, ACKR1, ACP5, ACSL5, ACTA2, ACTG2, ACTL6A, ACVRL1, ADAM19, ADAM23, ADAM28, ADAM8, ADAMDEC1, ADAMTS12, ADAMTS16, ADAMTS2, ADAMTSL4, ADAP2, ADH1B, ADH7, ADORA3, ADRA2A, ADTRP, AEBP1, AGER, AGR3, AIF1, AIM2, AKAP12, AKNA, AKR1B10, AKR1C1, AKR1C3, ALDH1A1, ALDH1A3, ALDH3A1, ALDH3B1, ALDOC, ALOX15B, ALOX5, ALOX5AP, ANGPTL2, ANKRD1, ANKRD44, ANPEP, ANTXR2, ANXA6, AOAH, AOC3, AOX1, APBB1IP, APLNR, APOBR, APOC1, APOE, APOL3, APOL6, AQP1, AQP4, AQP9, AREG, ARHGAP18, ARHGAP25, ARHGAP30, ARHGAP31, ARHGAP9, ARHGDIB, ARHGEF6, ARL4D, ARL6IP5, ARRB1, ARTN, ASPN, ATP2A3, AXL, B2M, B4GALNT4, BARX1, BATF, BATF2, BCL2A1, BDH1, BEX2, BGN, BHLHE41, BICC1, BIN2, BIRC3, BIRC5, BMP2, BMP7, BPIFB1, BST2, BTBD19, BTK, BTN3A1, BTN3A3, C11orf96, C16orf54, C16orf89, C1QA, C1QB, C1QC, C1QTNF1, C1R, C1S, C1orf162, C1orf54, C2, C3, C3AR1, C4BPA, C5AR1, C7, CABYR, CACNA1B, CADPS2, CALD1, CALHM2, CAMK2N1, CAPNS2, CASS4, CAV1, CBR1, CBR3, CBX2, CCDC69, CCDC80, CCL13, CCL18, CCL19, CCL2, CCL20, CCL21, CCL22, CCL23, CCL4, CCL5, CCL7, CCL8, CCR1, CCR2, CCR4, CCR5, CCR7, CCR8, CCRL2, CD14, CD163, CD180, CD19, CD1A, CD1C, CD1E, CD2, CD200, CD209, CD22, CD247, CD248, CD27, CD28, CD300A, CD300C, CD300LF, CD33, CD37, CD38, CD3D, CD3E, CD3G, CD4, CD40, CD48, CD5, CD52, CD53, CD6, CD69, CD7, CD72, CD74, CD79A, CD79B, CD80, CD84, CD86, CD8A, CD93, CD96, CDH11, CDH5, CEACAM21, CEACAM4, CEL, CELF2, CEMIP, CFD, CFH, CH25H, CHI3L1, CHI3L2, CHIT1, CHODL, CHP2, CHRDL1, CHRDL2, CHST11, CIART, CIITA, CILP, CISH, CITED2, CLCA2, CLDN18, CLDN5, CLEC10A, CLEC14A, CLEC1A, CLEC2L, CLEC4E, CLEC5A, CLEC7A, CLIC2, CLIC3, CLIC5, CLMP, CLU, CMKLR1, CMPK2, CNN1, CNRIP1, COA6, COCH, COL10A1, COL11A1, COL12A1, COL14A1, COL15A1, COL16A1, COL1A1, COL1A2, COL22A1, COL3A1, COL4A1, COL4A2, COL4A4, COL5A1, COL5A2, COL6A1, COL6A2, COL6A3, COL6A6, COL8A1, COL8A2, COLEC12, COLGALT2, COMP, CORO1A, COTL1, COXFA4L2, COXFA4L3, CPA3, CPED1, CPM, CPQ, CPVL, CPXM1, CR1, CREB3L1, CRIP2, CRISPLD2, CRTAC1, CRTAM, CSF1, CSF1R, CSF2, CSF2RB, CSF3, CSF3R, CSRNP1, CST6, CST7, CTHRC1, CTLA4, CTSE, CTSH, CTSK, CTSL, CTSO, CTSS, CTSZ, CX3CR1, CXCL10, CXCL11, CXCL12, CXCL13, CXCL16, CXCL2, CXCL3, CXCL5, CXCL9, CXCR3, CXCR4, CXCR6, CXXC5, CYBA, CYBB, CYP1B1, CYP24A1, CYP27A1, CYP2B6, CYP2S1, CYP4B1, CYP4F11, CYP4F3, CYSLTR1, CYTH4, CYTIP, DAB2, DACT1, DAPK1, DAPL1, DCHS1, DCN, DDR2, DDX60, DEFB1, DENND3, DERL3, DES, DKK2, DLC1, DLX5, DLX6, DMBT1, DMRT2, DMRT3, DNAJC5B, DOCK10, DOCK11, DOCK2, DOCK4, DOCK8, DOK2, DOK3, DPEP2, DPP4, DPT, DPYD, DPYSL2, DRAM1, DSC3, DSG3, DUSP1, DUSP4, DUSP5, DUSP6, DYSF, EBI3, ECM2, EDNRA, EDNRB, EFEMP1, EFEMP2, EFS, EGR2, EGR3, EIF4EBP1, ELN, EMB, EMCN, EMILIN1, EMILIN2, EMP3, ENC1, ENG, ENPP2, ENTPD1, EPAS1, EPB41L3, EPCAM, EPHA7, EPHB3, EPSTI1, ERAP2, EREG, ESAM, ETS1, EVA1A, EVI2A, EVI2B, F13A1, F5, FABP4, FAM107A, FAM107B, FAM162A, FAM20A, FAP, FAS, FAXC, FBLN2, FBLN5, FBN1, FBN2, FBP1, FBXO27, FCER1A, FCER1G, FCGBP, FCGR1A, FCGR2A, FCGR2B, FCGR2C, FCGR3B, FCN1, FCN3, FCRL5, FCRLA, FDCSP, FERMT2, FERMT3, FGD2, FGD5, FGF7, FGFBP1, FGFBP2, FGG, FGL2, FGR, FHL1, FHL2, FIBIN, FILIP1L, FKBP5, FLI1, FLRT3, FLVCR2, FMNL1, FMNL3, FMOD, FN1, FNDC1, FOLR1, FOLR2, FOSB, FOXE1, FPR1, FPR2, FPR3, FRZB, FSTL1, FSTL3, FXYD5, FZD10, G0S2, GAB3, GADD45B, GAPT, GAS1, GAS6, GAS7, GAST, GATA3, GATA6, GBP1, GBP2, GBP3, GBP4, GBP5, GBP6, GCLC, GDA, GEM, GFPT2, GGT5, GIMAP1, GIMAP2, GIMAP4, GIMAP6, GIMAP7, GIMAP8, GJA4, GJA5, GJB6, GKN2, GLIPR1, GLIPR2, GLIS2, GLRX, GLT8D2, GMFG, GNG11, GNG2, GNGT2, GNLY, GPC3, GPC6, GPR132, GPR171, GPR183, GPR34, GPR65, GPR68, GPR84, GPRIN3, GPSM3, GPX2, GPX3, GREM1, GRHL3, GSTA1, GSTA4, GSTM3, GXYLT2, GYPC, GZMA, GZMB, GZMH, GZMK, HAP1, HAPLN3, HAS2, HAVCR2, HBB, HCK, HCLS1, HCST, HEG1, HEPH, HEY1, HK3, HLA-A, HLA-B, HLA-C, HLA-DMA, HLA-DMB, HLA-DOA, HLA-DPA1, HLA-DPB1, HLA-DQA1, HLA-DQB1, HLA-DQB2, HLA-DRA, HLA-E, HLA-F, HLA-G, HMCN1, HMOX1, HNMT, HOPX, HOXD13, HP, HPDL, HRH2, HS3ST2, HS6ST2, HSD11B1, HSH2D, HSPB8, HVCN1, ICAM1, ICAM2, ICAM3, ICOS, IDO1, IFFO1, IFI44, IFI44L, IFI6, IFIT1, IFIT2, IFIT3, IFITM2, IGFBP2, IGFBP7, IGLL5, IGSF11, IGSF6, IGSF9, IKZF1, IKZF3, IL10RA, IL12RB1, IL15RA, IL16, IL18BP, IL1B, IL1R1, IL21R, IL2RA, IL2RB, IL2RG, IL32, IL33, IL4I1, IL4R, IL6, IL6ST, IL7R, INHBA, INMT, INPP5D, IQGAP2, IRAK3, IRF1, IRF4, IRF8, ISLR, ISM1, ITGA1, ITGA11, ITGA4, ITGA8, ITGA9, ITGAL, ITGAM, ITGAX, ITGB2, ITGB7, ITGBL1, ITIH5, ITK, ITM2A, ITPR2, JAK3, JAM2, KCNA3, KCNJ5, KCNMB1, KCNN4, KCTD12, KDR, KLF2, KLF5, KLF6, KLF9, KLHDC7B, KLHL13, KLHL6, KLRB1, KLRG2, KMO, KRT13, KRT15, KRT31, KRT6A, KRT7, KRTCAP3, LAG3, LAIR1, LAMA2, LAMA4, LAMP3, LAP3, LAPTM5, LAT2, LAX1, LCK, LCP1, LCP2, LDB2, LGALS1, LGALS2, LGI2, LHFPL2, LIF, LILRA5, LILRA6, LILRB1, LILRB2, LILRB3, LILRB4, LILRB5, LIPA, LMO3, LMOD1, LOXL2, LPL, LPXN, LRRC15, LRRC25, LRRC32, LRRC4, LRRK2, LSAMP, LSP1, LST1, LTB, LTBP2, LTF, LUM, LXN, LY86, LY96, LYPD6B, LYVE1, LYZ, MAGEA1, MAGEA6, MAGEF1, MAMDC2, MAN1A1, MARCO, MCEMP1, ME1, MEDAG, MEF2C, MEOX2, MFAP4, MFNG, MGAT4A, MGP, MICAL1, MICAL2, MICB, MILR1, MITF, MIX23, MLPH, MMP1, MMP12, MMP13, MMP19, MMP2, MMP28, MMP7, MMP9, MMRN1, MMRN2, MNDA, MOXD1, MPEG1, MPP1, MRAP2, MRAS, MRC1, MRC2, MRGPRF, MS4A1, MS4A4A, MS4A6A, MS4A7, MSLN, MSR1, MSRB3, MT1E, MT1M, MT2A, MUC1, MXRA5, MXRA8, MYADM, MYCT1, MYL9, MYO1F, MYO1G, MZB1, NAPSA, NCF1, NCF2, NCF4, NCKAP1L, NCOR2, NDNF, NDRG4, NEXN, NFAM1, NFATC2, NHERF1, NID2, NKAIN2, NKG7, NKX2-1, NLRC3, NLRC4, NLRP3, NMU, NNMT, NQO1, NR0B1, NR4A3, NRGN, NRN1, NRP1, NRROS, NT5E, NTN4, NTRK2, NTS, NUF2, NXPH4, OAS2, OASL, OGN, OLFML1, OLFML2B, OLFML3, OLR1, OMD, ORM1, OSCAR, OSGIN1, OSM, P2RX7, P2RY1, P2RY10, P2RY13, P2RY6, PADI2, PAG1, PALD1, PANX2, PAPSS2, PARM1, PARVG, PBK, PCDH12, PCED1B, PCOLCE, PDCD1LG2, PDE4B, PDGFRA, PDGFRB, PDGFRL, PDK4, PDLIM3, PDPN, PDZK1IP1, PDZRN3, PEBP4, PECAM1, PFN2, PGC, PIGR, PIK3AP1, PIK3CD, PIK3CG, PIK3R5, PIK3R6, PILRA, PIM2, PIR, PITX1, PKDCC, PKP1, PLA1A, PLA2G1B, PLA2G2A, PLA2G2D, PLA2G7, PLAU, PLAUR, PLCB2, PLCL2, PLD4, PLEK, PLEKHF1, PLEKHO2, PLN, PLXDC2, PLXNC1, PLXND1, PMEPA1, PMP22, PNCK, PNMA2, PODN, PODXL, PODXL2, POLR2H, POSTN, POU2AF3, POU2F2, PPP1R16B, PPP1R18, PRAM1, PRAME, PRDM1, PRELP, PREX1, PRF1, PRKCB, PRKCQ, PRRX1, PSAT1, PSMB10, PSMB9, PSTPIP1, PTAFR, PTGDS, PTGER2, PTGER4, PTGIS, PTGR1, PTGS1, PTGS2, PTHLH, PTPN22, PTPN7, PTPRB, PTPRC, PTPRE, PTPRM, PTPRZ1, PTX3, PYHIN1, QPCT, RAB20, RAB31, RAB40B, RAB6B, RAB8B, RAC2, RAI2, RAMP3, RAPGEFL1, RARRES1, RARRES2, RASA3, RASAL3, RASGRF1, RASGRP2, RASGRP3, RASL12, RASSF2, RASSF4, RASSF9, RCAN2, RCOR2, RCSD1, RETN, RFC4, RFTN1, RGCC, RGMA, RGS1, RGS16, RGS18, RHOBTB2, RHOH, RHOJ, RIN3, RNASE1, RNASE2, RNASE6, RND1, ROBO4, ROR1, ROS1, RPS6KA2, RRAD, RSAD2, RSPO3, RTN1, S100B, S1PR1, S1PR4, SACK1C, SACK1D, SAMD9L, SAMHD1, SAMSN1, SAPCD2, SASH3, SCARF1, SCGB3A1, SCGB3A2, SCIMP, SCN7A, SDS, SELE, SELENBP1, SELL, SELP, SELPLG, SEMA7A, SERPINA1, SERPINB13, SERPINB9, SERPINE1, SERPINF1, SERPING1, SESN3, SFMBT2, SFRP2, SFRP4, SFTA2, SFTPB, SFTPC, SFTPD, SGMS2, SH2B3, SH2D1A, SH2D3C, SH3BGRL, SH3KBP1, SH3TC1, SIAH2, SIGLEC1, SIGLEC10, SIGLEC7, SIGLEC9, SIRPA, SIRPB2, SIRPG, SIT1, SIX2, SLA, SLA2, SLAMF1, SLAMF6, SLAMF7, SLAMF8, SLC11A1, SLC15A3, SLC16A2, SLC16A4, SLC16A9, SLC1A3, SLC22A3, SLC22A31, SLC2A1, SLC2A3, SLC2A6, SLC34A2, SLC35G1, SLC39A8, SLC41A2, SLC43A2, SLC43A3, SLC46A3, SLC4A11, SLC52A1, SLC6A14, SLC6A8, SLC7A11, SLC7A2, SLC7A7, SLCO2A1, SLCO2B1, SLFN11, SLIT3, SMAD7, SMAP2, SMIM3, SMPDL3B, SNAI1, SNX10, SNX20, SOD2, SOD3, SORCS2, SOST, SOSTDC1, SOX15, SOX2, SPARC, SPI1, SPIB, SPN, SPOCK2, SPON1, SPRR1A, SPRR1B, SPRR3, SRGN, SSC5D, ST3GAL5, ST6GAL1, ST8SIA4, STAB1, STARD13, STARD8, STAT4, STAT5A, STEAP4, STK10, STK17B, STX11, SUCNR1, SULF1, SUSD2, SUSD3, SUSD4, SYNE1, SYNPO, SYNPO2, SYTL3, TAGAP, TAGLN, TASL, TBC1D10C, TBXAS1, TCIRG1, TEK, TFEC, TFPI2, TFRC, TGFB3, TGFBI, TGFBR2, TGM2, THBS1, THBS2, THEMIS2, THY1, TIE1, TIGIT, TIMP1, TIMP2, TIMP3, TIPE2, TLR1, TLR10, TLR2, TLR4, TLR7, TLR8, TM6SF1, TMEM100, TMEM106A, TMEM119, TMEM150B, TMEM176A, TMEM176B, TMEM200A, TMEM204, TMPRSS11D, TMPRSS2, TMPRSS4, TNF, TNFAIP3, TNFAIP6, TNFRSF11B, TNFRSF17, TNFRSF1B, TNFRSF4, TNFRSF9, TNFSF13, TNFSF13B, TNFSF4, TNFSF8, TNIP3, TNS1, TNS3, TOR4A, TP63, TPD52L1, TPSAB1, TPSB2, TRAF1, TRAF3IP3, TRAT1, TREM1, TREM2, TRIM22, TRPV2, TSC22D3, TSPAN2, TSPAN4, TUFT1, TXNIP, TYMP, TYROBP, UBASH3A, UBE2T, UCHL1, UGT8, UPK1B, USH1G, VAMP5, VANGL2, VASH1, VASN, VAV1, VCAM1, VCAN, VDR, VEGFC, VGLL3, VIM, VMO1, VNN1, VNN2, VSIG4, VSTM2L, VWF, WAS, WASF1, WDFY4, WDR72, WIPF1, WNT2, ZAP70, ZBP1, ZBTB16, ZBTB7C, ZCCHC24, ZEB2, ZFP36L2, ZIC2, ZNF331, ZNF385B, ZNF521, ZNF750
